Paper: PMC11823208
Gene lists read by software from the paper's tables and supplementary files (Rummagene). Names were converted to human gene symbols, whatever the organism studied; row order is not kept.

Column: 12989_2024_Article_617.nxml-Table_1-Gene
Genes (6): ATP5F1B, GCLM, HMOX1, MT1G, MT2A, TOP1
